Paper: PMC8255961
Gene lists read by software from the paper's tables and supplementary files (Rummagene). Names were converted to human gene symbols, whatever the organism studied; row order is not kept.

Column: Table_1.docx-0-GENE_SYMBOL
Caption: rare condition, and genetic etiology should be taken into consideration (Shipp et al., 1996; **Supplementary Table 1**)  The differential diagnosis of oligohydramnios (HP:0001562) from Human Phenotype Ontology  Click here for additional data file
Genes (129): ACE, AGT, AGTR1, ALB, ALG8, ALG9, ALX4, AMER1, ASCL1, ATRX, B3GALT6, B9D1, B9D2, BMPER, BNC2, BRCA1, BRCA2, BRIP1, BUB1B, C1QBP, CC2D2A, CDKN1C, CEP290, CEP55, CERT1, CHRM3, COG5, COQ2, COQ7, COX14, CPT2, CSPP1, DALRD3, DDX6, DHPS, DOCK6, DONSON, DYRK1A, DZIP1L, EBF3, EFEMP2, ERCC4, ERGIC1, EXOSC9, FANCA, FANCB, FANCC, FANCD2, FANCE, FANCF, FANCG, FANCI, FANCL, FANCM, FARSA, FARSB, FBLN5, FBN1, FGF20, FXR1, GATA6, GLI3, GMPPB, GNPTAB, GREB1L, HBA1, HBA2, HMGA2, HNF1B, HSPA9, IARS1, IGF2, INVS, ITGA8, KIF14, LARS2, LIFR, MAD2L2, MBTPS2, MKS1, MYH3, NALCN, NEK8, NEK9, NPHP3, OSGEP, PALB2, PBX1, PDSS2, PGAP2, PGAP3, PHOX2B, PIGL, PIGO, PIGV, PIGW, PIGY, PKHD1, PLAG1, POR, PUF60, RAD51, RAD51C, REN, RET, RFWD3, RPGRIP1, RPGRIP1L, SEC24D, SETD1A, SLC25A24, SLX4, SNRPN, TALDO1, TBCK, TCTN2, TCTN3, TMEM107, TMEM216, TMEM231, TMEM67, TMEM70, TRIP4, UBE2A, UBE2T, WDPCP, WDR73, WNT4, XRCC2
